Paper: PMC7299000
Source: Rummagene, which extracts columns of genes from supplementary tables. Genes are given as human symbols even where the study used another organism, and not in the table's order.

Column: CNS-26-741.nxml--Unnamed_0
Caption: E2F7 (HR = 1.818; 95% CI, 1.024‐3.288; P = .041) and E2F8 (HR = 1.88**6**)  Multivariate Cox regression analysesLowerE2F1E2F2E2F3E2F4E2F5E2F6E2F7E2F8IDH statusMGMT promoter statusAgeGender
Genes (9): E2F1, E2F2, E2F3, E2F4, E2F5, E2F6, E2F7, E2F8, MKI67

Column: CNS-26-741.nxml--Variables; CNS-26-741.nxml--Variable
Caption: E2F7 (HR = 1.818; 95% CI, 1.024‐3.288; P = .041) and E2F8 (HR = 1.88**6**)  Multivariate Cox regression analysesLowerE2F1E2F2E2F3E2F4E2F5E2F6E2F7E2F8IDH statusMGMT promoter statusAgeGender
Genes (8): E2F1, E2F2, E2F3, E2F4, E2F5, E2F6, E2F7, E2F8
